Gene lists read by software from the paper's tables and supplementary files (Rummagene). Names were converted to human gene symbols, whatever the organism studied; row order is not kept.

Genes (6): APOB, CCL11, CCL5, HNF1B, MFNG, RCVRN
Column: 41598_2017_Article_16286.nxml--gene
Caption: modulators in the driver pattern, we performed the Kyoto Encyclopedia of Genes and Genomes (KEGG)**4**  The top 12 important pathways for DRGsCCL11/CCL16/CCL18/CCL23/CCL8/CCL5NDUFB5/SLC18A1BRCA1/FGF22MFNGRPS15/RPL19APOBHNF1BMFN1/CCL5RCVRNCCL11CCL5

Paper: PMC5700962
